Gene lists read by software from the paper's tables and supplementary files (Rummagene). Names were converted to human gene symbols, whatever the organism studied; row order is not kept.

Genes (12): CCDC7, PHF11, TRIM14, PWP2, REC8, TNFSF14, SLA2, PFKFB3, SENP6, UBE2L6, NLRP4, DOCK10
Column: atm-08-06-312.nxml--Ensembl_ID
Caption: further analyzed in a subsequent article (Figures 1,2A). The twelve genes are summarized in **Table 1**  General information of 12 genes for constructing the prognostic signatureDOCK10CCDC7SLA2TNFSF14PWP2PFKFB3UBE2L6PHF11TRIM14REC8SENP6NLRP4

Paper: PMC7186619
